Paper: PMC10320748
Source: Rummagene, which extracts columns of genes from supplementary tables. Genes are given as human symbols even where the study used another organism, and not in the table's order.

Column: CTM2-13-e1316-s020.docx-0-Table_S6_CORRELATION_DATA
Caption: Supporting Information  Click here for additional data file
Genes (5): ACTA2, COL1A1, ITGAV, RUNX2, TGFB1
